Paper: PMC7510163
Source: Rummagene, which extracts columns of genes from supplementary tables. Genes are given as human symbols even where the study used another organism, and not in the table's order.

Column: 12859_2020_3729_MOESM2_ESM.xlsx-Sheet1-Unnamed_5; 12859_2020_3729_MOESM5_ESM.xlsx-Sheet1-Unnamed_1
Caption: [5] and the Genomics of Gene Regulation (GGR) project [31] through the ENCODE portal [3**2**]  Additional file 2 The list of experiments in ENCODE and GRR project used in this study
Genes (52): ATF3, BCL3, BHLHE40, CBX2, CBX8, CEBPB, CHD2, CHD4, CREB1, CTCF, E2F6, EHMT2, ELF1, ELK1, EP300, ESRRA, ETS1, FOSL2, FOXA1, FOXA2, GABPA, GATA3, H2AZ1, HDAC2, HES2, JUN, JUNB, JUND, KDM1A, KDM5A, MAX, MAZ, MYC, NFE2L2, NR3C1, PBX3, PHF8, POLR2A, RAD21, RCOR1, REST, RNF2, SIN3A, SIX5, SMC3, SP1, TAF1, TCF12, TEAD4, USF1, YY1, ZBTB33
